Paper: PMC11762786
Source: Rummagene, which extracts columns of genes from supplementary tables. Genes are given as human symbols even where the study used another organism, and not in the table's order.

Column: 41467_2025_56379_MOESM1_ESM.pdf-4-Spi1
Genes (8): CEBPG, CTCF, FOSB, IKZF2, IRF1, SPI1, ZBTB9, ZNF274

Column: 41467_2025_56379_MOESM1_ESM.pdf-4-Sfpi1
Genes (6): CEBPG, ERF, SF1, SPI1, ZNF281, ZNF317

Column: 41467_2025_56379_MOESM2_ESM.pdf-3-IRF2
Genes (10): E2F6, GFY, IKZF1, NFIC, REL, ZBTB32, ZFP57, ZKSCAN5, ZNF341, ZNF682

Column: 41467_2025_56379_MOESM2_ESM.pdf-3-MEIS1
Genes (14): FOXN3, HOXD3, IKZF1, IRF1, MEIS1, MZF1, NFE2, NFIC, NFIX, RUNX2, SOX18, SPI1, STAT3, ZNF768
